Paper: PMC10043260
Gene lists read by software from the paper's tables and supplementary files (Rummagene). Names were converted to human gene symbols, whatever the organism studied; row order is not kept.

Column: Table_1.docx-3-Type
Caption: Text S1. Read count data at the different taxonomical levels were shown in the **Supplementary Table S2**  Click here for additional data file
Genes (7): PRB1 PC MAB21L3 ACKR2 DIO2 DIO3 ASAH1
